Paper: PMC6409486
Gene lists read by software from the paper's tables and supplementary files (Rummagene). Names were converted to human gene symbols, whatever the organism studied; row order is not kept.

Column: mmc4.xlsx-Phospho-proteomics_LDC8-Gene
Caption: cytoskeleton organization was significantly enriched, with a p value of about 1.5 × 10−6 (**Table S5**)  Table S5. Phosphoproteomics Results for CDK Inhibitors, Related to Figure 6
Genes (2313): ATAD2B CHGB MEIS1 MED24 PTPN12 HSF1 DNM1 FAM177A1 INPP4A PTPRD MPP3 PRUNE2 TEX14 SRRM3 TTC28 CNNM3 PAN2 KCTD8 SLTM CDS2 UBA2 ARHGAP12 CERT1 CEP170 NMT1 SNPH SIRT2 BRF1 VAPA KLC4 PSD CPLX1 CIC ROBO2 NRBP2 ARFGEF3 WDR44 PLIN5 DDX39B SRSF8 CDCA5 YWHAG CRABP1 GORASP2 GOLM1 HIP1 ZFYVE26 PLCL1 TRA2B AKT2 ITSN2 C11orf96 CDH10 TUBB LEO1 ZFP28 ANO8 PPP1R37 PRRC2A ALDOC PCF11 SYNJ1 IRS2 SDK2 SCG3 EBAG9 LAS1L LPIN2 MTCL3 CRK TAOK1 MYO1D GREM2 FLOT1 LMNB2 EXD2 DOCK10 PAK5 EIF4G1 OSBPL11 RPS6 WDR77 LIG3 PAXBP1 PRKCI LRWD1 RBMX2 POLD3 SNX2 DHCR7 NDRG3 FRYL SHOX2 SHISA6 MARCKS PPFIA3 TBC1D22B PRDM2 ZC3H11A PRKAR2A GYG2 VGF VPS9D1 SH3BP5L DPYSL5 TMCC2 HOXA4 ERC1 KDM5A VAMP4 EEPD1 TMEM201 SCG5 AARS1 RPS20 RWDD2B LARP1 MTFR1L CSNK1D ZC2HC1A MAGI1 MSANTD3 ARHGAP33 ZNF326 RBM8A NCOA6 EML4 TSHZ1 IGF2BP2 ATP2B1 RBM5 MYO9B PLEKHA5 PIANP YTHDC1 MTPN OTUD7A STIM2 SMAP2 SH3GL1 DIP2C CCDC6 LSM12 ADGRL1 ARFGAP3 NEO1 PML ANK3 ADD3 FBXO42 ADGRL2 SEMA6A PCDH1 GRK5 SLC5A7 CLIP3 BRD1 PEX5L TP53BP1 GPATCH1 TCP1 GSK3A SRSF6 SPTBN4 ARHGAP5 TP53RK TMEM184B PPM1E KAZN EML1 MXRA7 UIMC1 PITPNM1 PJA2 DNAJA1 FAM133B USP54 NAP1L1 TBC1D10B DMWD BUD13 SYT2 LMTK1 SRPK1 RBM15 CNKSR2 WDR26 RABGGTB CPEB2 KDM1B BICD1 HPS4 CSDC2 SART1 GPN1 CHGA RPL23A FANCD2 CANX NAV2 TCF7L2 ATXN2L CFL2 DOCK4 PPP1R7 CCSAP SAFB SRRT PALM2AKAP2 TMPO PNISR CDH11 EPB41L5 STMN4 LAMTOR1 PBDC1 RAF1 PACS1 H1-0 LIMA1 H1-10 KCTD3 TJAP1 SYNGAP1 TERF2IP PROX1 CPLX3 BRD2 MADD PPP1CB EEA1 TRAPPC10 OPTN PPFIBP1 CMTM4 SUGP2 DAGLA DPPA4 MORC2 DPM1 RNF214 FSCN1 ZFR PLPPR5 TANC2 EVI5L LIG1 SLC9A1 DLG5 GPCPD1 PNN NKX6-1 CNOT2 JPT1 C11orf68 PI4KB AGTPBP1 UFL1 PLEKHA6 BAP1 MARF1 CLIP2 PTS RBM10 CHAT RFC1 CCDC92 PJA1 NSD1 RAVER1 DMXL1 RNPS1 PA2G4 GPI TTN TTBK1 TBC1D9B CTR9 PPA2 RAD23A CCNL1 REPS1 DYRK1A SLC23A2 TMEM94 LBR STOML2 NME1 FLNC TMEM87A ERBB4 SOX11 SLC20A2 PPP1R9B HSPH1 ASAP2 CLK3 BEGAIN EI24 SRSF10 SMARCAD1 CAMK2N2 NFIL3 RIMS1 AQP5 IRF2BPL TTC33 PBRM1 SEC16A TMCC1 SEC24B DOCK1 MAGI2 FKBP3 SVIL FAM53B IRS1 FASN KIF5B SOSTDC1 FHOD3 NRSN2 EXOC2 SH2B2 HNRNPA3 G3BP2 NAA10 GGT7 PDLIM4 PABIR1 CA14 SDC3 TTBK2 RYBP NCOR1 NEMF PPP1R12A ZNF827 SSB SOX13 BAZ1B XRN2 KPNA6 SPAG9 ZSWIM8 PTMS TBC1D14 RRM2 NES RANBP2 HMBOX1 STX12 GPR158 FGF13 CAMKV ZNF22 KLC2 MAVS RAB11FIP2 EPB41L1 CATSPER2 TRIM36 PRRC2B MAP2K4 CD47 ADCY2 PHC1 KDM1A DHX9 RAPGEF2 FNTA GPSM1 DNMT3A AAK1 NDRG1 CHAMP1 RPS6KC1 TCEAL2 CDK18 WAC SNCG FAT3 ABCA2 RNF208 KLC1 ARG2 SERBP1 IGF2BP3 SPRED3 SHTN1 ARHGAP1 BAG6 PAPOLG ZNF521 FAM171A2 SLC4A3 NUDC TAGLN2 MICAL1 INCENP STARD10 ARVCF ANKRD50 DISP2 LZTS3 CDK7 DTD1 DNM3 WRAP53 ARHGDIA APBB2 APLP2 TPD52L2 C1orf21 SORT1 GIGYF2 ZMYM4 TAOK2 ZNF423 RAB8A HDGFL2 NFX1 SPECC1L BPTF TOMM70 ADGRL3 CACNB3 ZFP37 NANS FCHO2 CD276 YWHAZ SCAPER SYNRG MED12 LAMC1 CSPG5 PTPRN2 TLN2 ZNRF1 WDR47 COPE ZNF697 SPHK2 SUDS3 H1-2 EZH2 MAP7 SLC1A1 PPIG VRK3 ADSL HIRIP3 JADE3 SUGCT MRGBP CHORDC1 HAPSTR1 SPG11 MIB2 NDE1 RPAIN FAM169A SCAF1 COG5 PAK4 ERC2 WIPF3 SGTB ITSN1 LINGO1 ACACA ELAC1 ZNF219 BNIP2 PRPF40A STXBP1 TALDO1 ATP13A3 TEX2 SGTA TTYH3 TFAM SLC8A2 NAGK CCNB1 PRKAR2B EIF4ENIF1 ELFN2 SPRY4 STRIP1 RGL2 PRAG1 PGBD5 CDC23 SIN3A SLC6A17 GIPC1 SRGAP1 TRIM33 EMD PLPPR3 ARGLU1 MPHOSPH8 MAP7D1 ZNF608 CSNK1A1 WDR20 CSNK2B RNF220 CTTN ZMYM2 PGRMC2 TMEM9 RTN1 MECP2 PARP1 RAPGEF1 ZC3HAV1 GSK3B CEND1 KIF3A SALL3 UBE4B PSMD3 ILKAP CRELD2 PLXDC2 CDR2L XPC RALY ILRUN PTPN1 DHX57 PRKCB CABLES2 PLEKHG3 COPS5 STAU2 TCF25 STX7 DACH1 FEZ1 EFNB1 SYT11 STRN U2AF2 FAM219A HDAC2 APC2 UBE2J1 PRKDC WDR43 SYN2 PNKP EPHA5 DDB2 PPHLN1 ARMCX3 ANP32B USP20 SOX10 NUP205 BRD7 HOXB6 HNRNPDL CDC42EP4 NECTIN1 ARHGEF17 XRCC1 APBA1 PLPP6 FUBP1 FYN SLC35F6 NPDC1 LIN28A ATP2B4 RFX3 MATCAP1 CAAP1 MCM4 SULT4A1 L1CAM UNC13C PPIL4 HERC1 NUP35 TBC1D5 ICE1 EPS8 PPP1R35 DDX46 DDX5 SRGAP3 TOP1 KIF21A CTIF ZBED4 TBC1D13 DGKB PRRT3 SYNE1 HYCC2 DCC SRSF12 VIRMA UPF3B SLC12A2 SLC43A2 ARHGEF26 ZNF777 EIF3A MAP4 SIRT1 SRSF4 MACROH2A1 GPR17 SNAPIN ABI2 PDAP1 PANK2 HYOU1 RBM15B KAT7 ANKS1A CENPI PAFAH1B2 HOXC4 MAGED2 TUBB2B HMGCS1 TMCC3 SIPA1 CYTH2 VASH1 GPR137C FBXL19 DLG4 RTKN HSPB1 USP32 SALL2 REEP3 LMNB1 EFNB3 CLASP2 STK32C SRPK2 BCLAF3 KANSL1 MAPKAP1 FKBP15 ARHGAP32 TMEM132A UBE2E3 PPME1 SCG2 EIF2S2 CTNNBL1 CAMSAP3 LBH TTLL12 TCF12 BRD3 AIDA ACSL3 VCPIP1 SCAF11 THUMPD1 TAB3 MVB12B UBR4 GSE1 TPD52 PACS2 KIAA1549 PRR12 RBM23 ZNF316 PANK1 KCNB1 RPL13 ING5 OGA MAPK8IP3 GAPDH KIDINS220 FAM171B ZBTB34 OSBPL6 SYTL5 RERE STARD3NL NOVA1 TCEA1 CLNS1A SNX27 ZNF112 CCDC43 MAST1 PALLD SNRNP70 MBD3 H2AX CHD9 PCGF6 ARID1B SMC3 PARVA SEC62 ATN1 MYH10 ZNF516 CAP1 RBSN EIF2B5 USP10 POLR2A TRPS1 TMEM192 AKAP11 STOX2 LEMD2 SH3BP4 SPEN ABL2 WWP2 PPM1H RICTOR SPARCL1 DNAJB6 MAPK1IP1L SOBP MIGA2 TGFBRAP1 TMEM115 DHX29 PCDH9 UNC80 PRKAB1 COPRS RAB3GAP2 INA PLXNA1 CDK5R1 RBM17 LIMK1 APPL1 SGIP1 PHIP GTF2B PLCG1 TNS3 PLPPR4 PCBP1 NEFL MEX3A SEC63 FAM234A C19orf47 ZNF462 MAP1B HSPA12A DDX51 BLTP1 LIN28B EPHB1 NCBP3 RPL4 ARHGAP17 PABPC1L2A ABLIM2 TRIM16 CBX4 TERF1 RPRD1B NUP188 SF3A3 HNRNPK SYT17 PRKCQ MYCBP2 BLOC1S3 BCL2L13 ACLY SLC1A4 KCNH2 MDN1 SIK3 C2CD4C ATXN10 AFDN PI4KA AKT3 PPP4R4 SH3PXD2B BABAM1 TLE4 CTNNB1 NFIB CCDC28B N4BP2 PTBP2 YAP1 GPRIN2 LMNA DPF2 ELAVL2 NCAM1 CNP SPIRE1 ELFN1 KCNQ2 GMIP WARS1 PCM1 CRMP1 PRKAR1B IARS1 R3HCC1 RIPOR1 PNPO GLYR1 RBBP6 PAGR1 APP SEMA6D GRIN1 ENO2 SOX5 PRP4K DOCK7 AHNAK2 CNTNAP1 DOCK11 OLIG2 H4C1 MTMR6 BCL9L DNM1L CAP2 WDR4 TRA2A DOCK3 TMEM163 SCRIB ZFP36L1 FBXL20 USB1 RGS3 CELSR3 ARL6IP4 NAV3 ZNF638 NRDC BAZ1A TMX1 LRFN1 KPNA5 UBAC1 TLE3 CACNG2 C12orf43 STIP1 HNRNPM DST MAP6 CIRSR BCL11A MLF2 SORBS2 NOTCH4 SNX30 SYT4 USP47 SULF2 SND1 HELZ2 PRPF40B EPN1 SYAP1 MAP4K4 HNRNPL RPS3 BLTP3B ILDR2 STK10 MYT1L CIAPIN1 PSMD1 PRCC TOMM20 SLU7 RMDN3 MICAL3 GRAMD1A VAC14 CAMSAP1 KCNB2 CLVS1 DNAJC5 N4BP1 PPP1R18 SNX29 DMTN DCHS1 PFKFB2 PAXX RNF25 SAFB2 COPB2 MARK3 PHC2 JAKMIP1 STIM1 DDA1 FGF12 NSD3 TMEM245 PDE7A VPS35 SMARCA5 FMN2 ZNF532 NFIA FNBP1L FIP1L1 FGD3 ZNF350 API5 SMARCC2 ELAVL1 KMT2D SMG8 TNIK ATP8A1 SRRM1 SNED1 KIAA0513 GPHN EPB41 NPM1 KIF1A PALM SSH2 PARN MAP2 BSG CTNNA2 WASF3 XKR4 SUPT5H U2SURP SIPA1L3 CAMK2D AKAP8L MIEF1 DCP1A VAPB PWWP2A JAKMIP2 ATF7IP DNAJC17 GAL MAP2K2 CLINT1 HNRNPA0 GTF3C3 DNMT1 DEK DENND5B KBTBD11 CARHSP1 CTPS1 TOR1AIP1 AKAP6 ZKSCAN1 SLC4A7 MAST4 MTMR3 ALDOA MTA2 TPI1 RAPGEF6 DVL3 BRAF CARMIL2 AHCTF1 FAM53C RALGAPA1 ANK2 GATAD2A PPIB RSF1 PSMD11 ELAVL4 MAP9 UBA1 EFHD2 TSC22D4 FUNDC1 ISCU KIAA1217 RUNX1T1 HSP90AA1 SDAD1 ARID1A CUL4A VPS50 ABLIM3 PANK4 RETREG3 PRPF38B DENR C1orf198 SZRD1 RPL18A PPP2R5C CLTC NUF2 ADD2 TSC2 INPP5J KDM2B SAMD1 NSUN2 TOM1 SH3PXD2A SAAL1 VPS4A PPP2R5B ARHGAP36 BAD AMPH AMOTL2 RCC1 ASMTL RAB3IP RAB12 MINK1 TFIP11 CBL CLN3 TRAPPC9 PRKACA TRAPPC14 HSD17B4 MYEF2 EVL TASL GABARAPL2 HSPA9 PIMREG CBLL1 SET DYNC1LI1 CHD7 ATXN2 CFL1 CXADR FNBP4 EDC4 DCLK1 HNRNPF CRACDL SRRM4 WNK2 DCLK2 TRIM2 ATAD1 GAP43 CLEC16A GLCCI1 NUP62 ZNF358 SLC26A6 RUNDC3B AIFM1 ADAR SYN3 BIRC6 ESCO2 PATL1 SCFD1 ZNF362 ADGRB1 PPFIA2 PDZD8 ATG9A ARFIP1 PYGO2 EIF4EBP1 MTSS2 PXN NOL9 SPECC1 TPPP MON2 LRRC47 EFNB2 OSBPL9 KCNIP3 CAMK4 SEMA3F STX1A ATP2A2 CHERP REEP1 EPHB2 CBX3 ASPSCR1 RPS17 RING1 SRSF3 AP3D1 HCN3 CHD3 CDC42BPB SIK2 MYADM TRIM3 GHRL PPP1R3F MCM3 SLC35G2 MARK4 EIF4G3 ELOA DNAJB2 KATNB1 GOLGA4 CDK12 CC2D1A PCLO HDAC4 HMGB1 ADRA2A CNN3 CCDC136 SF3B1 HMGA1 PFKM HMGN1 SRSF9 CCP110 EPN2 TAGLN3 RIMS2 ZDHHC8 LIMD2 VPS26B SH3KBP1 ASAP1 NUMBL PABIR2 ZNF318 YWHAE SYMPK CWC22 ARK2N NSRP1 NEK3 TJP1 THOC1 HUWE1 RAN ZDHHC5 RSL1D1 PTK2 GNG2 CHCHD3 MBLAC1 PIP4P2 DIS3L2 SNTB2 GNL1 SENP7 DDX23 SRSF7 CEP250 IWS1 FAM117B UBL7 PRKACB PPIL1 MFAP1 PGM3 ANKRD28 AKT1S1 NRBP1 OXSR1 YBX1 NHERF1 PGK1 PEX14 R3HDM2 FOXJ3 PLEC MON1A RGS7 HP1BP3 AKT1 UBR1 PSMF1 PARG DDX24 CHLSN ULK1 PKN1 SOX6 TOPAZ1 SPAST C2CD5 FCHSD2 PHACTR1 PLPPR1 GCFC2 CPSF7 PFDN4 MAPT RBM39 BRSK1 MAP7D2 MECOM SLC38A1 CPEB4 YY1 RAP1GAP2 SNIP1 TCOF1 RAB11FIP1 LARP4B CASZ1 CNOT3 EPS15L1 ZBTB37 NLGN3 PLCB3 BCLAF1 RALGPS1 AKAP10 NSMCE4A POLDIP2 NUCLEOLIN CHCHD6 SPINDOC CACNA1B RBMXL1 VDAC1 GTF3C1 FBL ALOX12 GLIPR2 ILF3 EEF1D ZBTB38 UTP18 ATP7A DMAP1 AGPS KIF1B HLCS FBXO41 CBX8 HDAC9 NFYA PHF8 TMSB4X RPS2 L3MBTL3 ARHGEF40 BBX CMTR1 PTPN23 STT3B MAPRE1 RELCH SFSWAP MED1 PSD2 DDAH2 HSPA4 NUP153 ASTN1 CCDC120 TTC22 FAF1 RPS8 SBF1 ABCB5 MAP4K5 ABI1 HEPACAM KCTD16 ATCAY ZRANB2 FYTTD1 GPALPP1 TWF1 SRRM2 PHACTR4 NAP1L4 GPS1 CXXC5 STXBP5 MYH9 TCF3 PHACTR3 CCNL2 MSANTD2 HCN2 ZFYVE19 NUFIP2 VIPAS39 PRKD1 EXOC4 TOP2A FXR1 RNASEH1 MACF1 NASP CASKIN1 VIM CBX5 CDC5L RPTOR CPD DCP1B RBM25 PITPNM2 PSEN2 TRIP12 YLPM1 SNRK CACNA1H FAM171A1 PPP1R3E DNPH1 ZNF768 SMARCA2 XRCC6 PID1 TMEM132E EPS15 NOAZFP USP39 CDK14 AFF4 PTDSS1 ATG4B AMER2 ADGRG1 FSD1 SHANK2 MB21D2 AKAP5 BET1L OSBPL5 GABRA3 SP3 TBC1D9 CKB GAPVD1 RPRD2 TFG MTA1 STMN2 SNRNP27 ZNF618 RIOK1 EIF2A OSBPL8 ZNF740 TCF20 HERC2 PHF10 IQSEC1 NKAP REM2 SLC1A3 HMGN3 MSL3 LRRFIP2 SPATA13 CMC4 GNPTAB MARK1 KIF21B H1-3 BOP1 RAPH1 SUMO1 CHD8 PPP1R12B SOX2 CCDC167 SLC12A9 PELP1 FAM91A1 BAZ2A RTN3 SRSF5 MAP1A NHSL2 CDKL5 ACTB DLL3 SKP1 HNRNPH1 PTPRZ1 RBM26 KANK1 RBMX AJM1 ZNF142 PHC3 PPP1R10 RAB11FIP5 NRCAM G3BP1 BORCS5 NELFE CLCC1 UQCRC1 STX18 YJU2 SLC39A7 CEP170B MPDZ SRSF2 ADRM1 AFAP1 ASIC1 CCNY CCNK SNAP91 MPZL1 FLVCR1 PRPH CDK13 CBS PEA15 PBX2 EIF3J RGS12 METTL16 ZC3H14 CLK2 CBARP NEDD4L DPYSL2 HNRNPLL BCL9 POMT2 CXorf38 HOOK3 EPRS1 LASP1 BRAP ARPP19 MAST2 DHX8 TGS1 ATOSA DCAF5 RPL34 EXOC7 GPRASP2 CIBAR1 RBM33 SMPD3 CACNA1E PAK2 HNRNPC DDX42 PPP1R1A TERF2 CSNK1E LONRF2 PGRMC1 MTMR9 AGAP2 CTNND2 PPFIA1 PCDH7 SNX15 CNNM4 CRAMP1 PCIF1 SRC HOMER3 ZC3H13 KSR2 SPTBN2 NDEL1 MYO5A RASAL2 COG1 ALKBH5 ADD1 TUSC2 UBAP2L ABLIM1 DHX16 CXCR4 SLAIN2 SRCIN1 SST EFR3B PRRT2 DYNC1LI2 RABEP1 ARPC5L ACTG1 FAM234B SNRNP200 ADAM2 ZNF579 ARHGEF18 REEP2 WNK1 EIF4B HECW2 TTC7B ARHGEF6 DAXX HDGF STMN3 GRK6 GAB1 MVD FARP1 ZC3HC1 CCDC85A KPNA3 PCNP HTATSF1 AGFG1 SIPA1L2 MYT1 SEC31A FAM110B PAK1 PRKRA PRKD2 PCNX4 STK11 CSTF3 KMT2A ABCC1 ARHGEF7 NUP155 PRPF38A HGSNAT TMEM100 HEXIM2 SMAP1 MTCL2 RAI14 NUP214 SMARCA4 DYNC1I2 OGFR SSR3 SLC1A2 RNF20 HDGFL3 CBX1 ZRSR2 BCKDK RRAGB MICALL1 GPRIN3 SDCBP CETN2 PUM1 MPP2 BACH2 ANKRD17 CADM4 GBF1 EEF1G UBE3A FMNL2 TASOR2 PRPSAP2 CTNND1 ARHGEF12 DLGAP2 IGFBP5 PDS5B APIP BOD1L1 NUP98 LMTK3 DIP2B MIOS RIPOR2 PRICKLE2 CPSF4 EIF5B DDX47 DIRAS2 PAFAH1B3 C9orf40 SRSF11 PDLIM1 MSI1 DLGAP1 ASAP3 UNC13B ACTR8 GIGYF1 PDCD5 NKTR MACO1 RPRM BRD4 ABCF1 APEH DYNC1I1 SLC35C1 IGF2BP1 PGM2L1 STMN1 CADPS TSC1 PSMA5 APC CHD2 ZFYVE16 NCKIPSD PGM1 ARFGEF1 NISCH NPAS3 NDRG2 NHSL3 NBEA PKP4 CALM1 RUNDC3A MAGI3 LEMD3 RER1 WDR11 REXO1 ZEB2 RIMBP2 AP3B1 CDS1 LARP7 THOC2 TSLIG2 PALM3 PWP1 FTH1 STAU1 DBN1 UBXN7 VCL KSR1 NCOA7 AGAP3 SMARCC1 ARHGAP21 HNRNPU ATG2B ANKIB1 ZNF609 CENPA GPM6A GRIP1 EEF1AKMT2 PCYT1A RAB31 NEFH SEC61B ZNF512B MCRS1 ZDHHC18 TBCEL MTA3 BASP1 TCEAL4 SLC39A6 NAV1 SNW1 NOLC1 MBOAT2 AMOT TRIM46 USP6NL MPRIP MDC1 WIPI2 GATAD2B SLC6A15 BCKDHA C9orf78 VPS4B ECE1 HECTD1 FNBP1 ANAPC4 LRRC4B RRBP1 TTC9 KIF11 INPP5E BIN1 RAI1 PHLDB1 CHD4 GIT1 CACNG4 PRPF6 CAD WDR33 GTPBP1 APTX LRRC41 SART3 RB1 NOP56 TBC1D4 TOX4 LARP6 CHMP6 MFF ARFGEF2 CMIP SSRP1 CLGN BAIAP2 AKAP17A USP24 GGA3 DMXL2 DAB2IP PPP1R1C PRKAA1 TMEM131 ZNF652 DGCR8 OCIAD1 CASP3 CLDN11 ADNP DLGAP4 HSP90B1 H1-5 TP53BP2 KIAA0930 TOMM22 UBR5 STK11IP MEPCE MARK2 SPTBN1 AMOTL1 NEK1 GNG3 SYT1 MAP1S NAB2 MSH6 MAPK1 EIPR1 KCTD12 FOXK1 AKAP1 CTTNBP2NL MNX1 NONO DYNC1H1 ALS2 LRIG1 SUZ12 ZKSCAN8 ZNF711 SCLY CDH6 MCC LSM14A SLC16A1 NELFB NIPBL GPRIN1 DDX21 TNS1 LATS1 FAM131B CRTC1 NUP50 UCHL3 USP16 GPATCH8 WDTC1 OSBPL1A CHRNA4 RETREG2 KRR1 AP3B2 TRIM67 SLC12A6 NOC2L SMCR8 SOS1 KIF5C RANBP3 TNRC18 BCR SSBP3 RNASEL TH ARRB1 NAA38 AP1S1 PPP1R14C ATAT1 EXOSC9 PCDH10 RABGAP1 PAK3 SLC4A10 PTMA PACC1 WBP4 PPP1R3D NCOA2 LRP1 CDK17 NCAM2 NUCKS1 SCAF4 KCND2 ZMYND11 MRTFA CHMP7 BAZ2B RNPEP RNF113A CROCC WBP11 CLIP1 DDX54 PRKCA AHCYL2 DTNA WDR37 PRPF3 WDCP ZYX TASOR CLASRP PCNX3 PDIA6 RPS27 TBC1D24 TOP2B MAPK14 SNAP25 PPP2R5D SUN2 CRTC3 GTF3C4 LRCH2 MEX3D EEF2 JMJD1C KIAA1671 EPB41L2 MBP ARID4A MAP3K7 ATL2 FGD1 FRMD4A CIT HTT LYST CCNYL1 OSBP METTL14 RTN4 EHBP1 PRRC2C PHRF1 RAP1GAP HDAC1 NCK1 SQSTM1 PYHIN1 WDR17 FNDC3A NEFM ENSA C2CD2L EP400 TMEM169 INTS10 ZC3H4 KIAA1549L AAAS CCDC86 SLC35B2 CDKN1B CNOT12 SORBS1 ANKHD1 FLCN PITPNC1 SOX8 SH2D3C FARSA SRSF1 ISL1 ITPRID2 AHR GDAP1 DENND4A RABGEF1 RCOR2 PIKFYVE CDK9 CCAR2 RSRC2 RB1CC1 HCFC1 CTTNBP2 EIF3G CHL1 DKC1 NACAD TRAFD1 VASH2 MGRN1 CLCN6 AMPD2 PI4K2A MSANTD4 IQSEC2 LSM11 RALBP1 NGFR DDX17 TNIP1 MTMR1 SGPP1 EPB41L3 TCEAL3 SETD2 RBM12B YRDC PDCD4 NRDE2 USO1 MLLT3 MCM3AP ROBO1 MCF2L PDHA1 BICD2 SUB1 SF1 AUTS2 HEATR5B PDS5A PDE4B PRR36 SIN3B SLAIN1 TAF12 TRAPPC12 LAMTOR5 CSRP1 KTN1 DFFA PIP5K1C CCDC88A BSN PDYN BCAS1 SASH1 ZBTB21 NUP93 POGZ SLC16A2 PATZ1 DCTN2 PODXL2 GTF2I AKAP8 AKAP13 BRD9 JUP ZNF687 CLVS2 ZNRF2 RRAGC SCAMP3 IRF2BP2 CRACD DCX SON RABL6 DBNL CDK16 TRIM28 VANGL2 BNIP3L MCRIP1 FOXK2 GRIPAP1 PKM ADGRB3 LRRC8B CPT1C RALGAPB TGOLN2 TUBB3 GAB2 WDR7 CLASP1 OTUD4 TJP2 CAMKK1 IRX1 ARHGAP44 FRY UBXN2B ARHGAP23 VPS51 QRICH1 HSP90AB1 UBE2O HMGA2 SERINC1 HARS2 JPH3 MYO10 HSPA8 TRAF4 TMF1 C1orf52 PAFAH1B1 FAM193A ARHGAP39 SLC24A3 TACC2 WNK3 POLR3C CDV3 ARHGEF2 PEAK1 HSPA5 SURF2 ANKFY1 SAMD14 ARHGAP35 PIP4P1 ENO1 WAPL PSMD2 BAG4 KIF5A ABL1 CD2BP2 EIF4G2 ANKRD54 FXR2 ETV6 SORD MAPRE3 HECW1 OXR1 SRCAP GYS1 ENAH DPYSL4 MCMBP FUBP3 PPP1R9A PALD1 STX1B SORBS3 HNRNPD NLGN2 HECTD4 SLC4A4 SCAP TOPORS SACS SMC4 STUB1 GRK2 PGK2 CEP68 BMPR2 EEF1B2 RUFY3 ERRFI1 WRNIP1 ATF2 SF3B2 NELFA ACIN1 DNAJC6 RTL1 ARHGEF11 SLC8A1 CCT2 BORCS6 CAMKK2 USP5 EMSY ZDHHC14 CNOT4 PPP6R1 MLLT1 DPYSL3 LGALSL SUFU ZC3H18 NKX2-2 TMEM9B AKAP12 GTF3C2 PHF6 WDR59 NCOA5 SUCO CHMP2B KIAA1143 FGD4 PDE1C TXLNA TRAF2 IFT43 WDR70 USP8 RFTN1 TPD52L1 YEATS2 EBF3 ANKRD36 PTDSS2 UTP20 ACTR10 MCM2 SAC3D1 SNX17 ATP8A2 PUM2 NACA PSMD8 SYNE2 THRAP3 ARID4B RPL24 MTDH NF1 SYN1 PLXNA3 HRC KRI1 MBD1 NSFL1C TRIO CTNNA3 CEP43 CACNB1 DACT3 VDAC2 NUMA1 SLC35H1 RBM14 CCM2 OBI1 WIZ CTNNA1 KHSRP TULP4 TSG101 SNCAIP CAMSAP2 MAGED4 TP53I11 CHMP3 PURB SLC4A8 NUCB1 HNRNPA1 LIPE TPR MED19 AGAP1 PFKP TMX4 ATG13 UNC45A ZNF451 MATR3 LRRC4C PHF2 MCM6 JUN DTNBP1 RPL14 RIC8A KLHL22 AFTPH SLK MYO18A IBTK PANK3 ARFGAP2 ZZEF1 SNX4 PSD3 GTF2F1 HNRNPA2B1 NUP88 BRSK2 PIAS1 EXOC1 PCBP2 HFM1 PSIP1 SHROOM2 PPIP5K2 ZNF672 PPP2R5E BLTP2 DIDO1 PTPRA RFX5 ATP5F1B SPTAN1 SPIN1 STK39 PRPF31 NCOR2 CCDC177 MDH1 GNAS RAD9A MYBBP1A ROCK2 DDX41 ESYT1 NYAP2 GMPS SARM1 RRP9 RALGPS2 ATRX SSH1 SEC22B ZNF629 HID1 UBE2M WIPF2 MAPRE2 PRKCD MLLT11 ANAPC1 STAC KHDRBS1 TOM1L2 UBTF IGF2R RBM6 MAPK8IP2 PPP4R3A SPP1 PRKAB2 HABP4 LIMCH1 TCP11L1 ZMYND8 AKAP9 MTMR7 DSN1 NF2 RAD23B C1orf35 USP14 IDUA IRF2BP1 H1-4 TNRC6B INPP5F PRKCE PSEN1 SPIRE2 ADCY6 SCAF8 MAPK3 GSDME BAG3 ANK1 LUC7L SV2A PRKAR1A PCDHGC3 COPA TMSB10 SKIC2 MARCKSL1 NOL4L

Column: mmc4.xlsx-Phospho-proteomics_data-Gene_names
Caption: cytoskeleton organization was significantly enriched, with a p value of about 1.5 × 10−6 (**Table S5**)  Table S5. Phosphoproteomics Results for CDK Inhibitors, Related to Figure 6
Genes (1668): SBF1 H1-0 HDGF DNAJC2 ADNP GMCL1 SNX4 PARP4 GPRIN3 GAPDH H1-5 YJU2 PITPNM1 FSCN1 MAP2K4 VASH2 DST SF1 BRAF PA2G4 GAB2 APPL1 SPINDOC IRS2 RPL13 KDM1A RAD23B DDX42 MGMT DCP1A RAB11FIP1 LOXHD1 HMGA2 MEIS1 SEC22B CDS2 GCFC2 KAT7 AKAP13 PPP1R14A OXR1 POLR2A TAGLN2 TRIP10 SEC62 BUD13 ANK3 IGF2BP3 STIM1 DDX21 NEDD4 RASAL2 NOL8 PIP4P2 SRRM2 ENAH FSD1 PIP4P1 SIRT2 CCAR2 EXOC4 WWP2 ZNF579 TANC2 GMIP TBC1D25 TMEM87A MINK1 FOXK2 PGBD5 PAFAH1B2 ABCA2 TRIP12 H1-4 FMN2 APEH PGM2 NEFM ARHGAP12 ARFGEF2 HARS2 PTDSS2 ELFN1 PID1 CXADR SLC12A2 GPA33 RMDN3 OBI1 LARP1 HABP4 PALM TMX1 TPD52L1 RFX1 ADAM17 CBX8 BRSK2 SLK TMEM94 NEURL4 MLLT1 STMN1 MCC NGFR MACO1 SORBS2 FAM110B FGD1 VDAC1 CADPS WIPF1 CTNNA2 HNRNPH3 ARHGEF11 FYN PDE4B TRIM28 H2AX TBC1D16 DNAJC5 TRIM2 FLVCR1 SLAIN1 TJP1 APBB2 TYW3 PAK5 BSDC1 BAG6 WNK1 RAB4A DYNC1I1 MAVS PLEKHA6 SLC4A10 HRC KCNQ2 ZC3H4 NIBAN2 DCLK2 USP20 CLIP2 AMPD2 PSMD1 PPP1R9A RAB11FIP5 ALDOA KPNA3 CCDC86 VIRMA MICAL3 MAGI1 LLGL1 CTTN SUGT1 PPIP5K1 UBAP2L FRMD4A SRGAP1 AMOTL2 FNBP1 DTD1 EDC3 POP1 PPAN MOV10L1 EHF PALLD ITSN1 HMBOX1 FASN PKP1 MACIR IRF2BPL CAD FAM110C ARVCF SCAF4 RBMX PAK4 SMARCC2 NUP214 MICALL1 EFHD2 LUC7L3 STK32C HIP1 SARM1 KIF2A ATXN7L3B HUWE1 CYLD SLIRP TAOK1 RBM4 PRRT2 CHERP RPS17 GPCPD1 ADGRG1 PRRC2C ARHGAP1 CCDC73 KLF12 EIF3A CD2BP2 LMNA RSF1 ZNF281 ADD3 STRN3 MYT1 SENP7 GDI2 TMEM169 THRAP3 SOX11 RAD9A DLL3 EFNB2 UBN2 NUP62 ZNF609 MATR3 PCF11 RPTOR SNX15 GORASP2 SCAMP2 MTMR7 POU3F2 CARHSP1 MARCKSL1 NECAB2 PSD2 DYNC1LI2 PACS2 HNRNPDL RAB8B TACR1 SNX27 TMEM151B PPIG SNX17 PAK2 PUM1 RSL1D1 SLC35F2 HERC4 KIF21B RGS8 TNRC6A STK11 GNA12 PRR12 CC2D1B RAI14 SCML2 SEMA4C XPO6 TRAPPC14 RRAS2 BORCS5 PCNP SETD2 BCKDK RIMS1 ARMC1 TIAM1 ALS2 PPP1R37 NUCLEOLIN MYO5A BACH1 PNN SAMD14 HNRNPM ZNF768 ASMTL TIGAR DNAH9 PHLDB1 CDH6 BRPF3 XRCC1 ZZEF1 WTAP MYH9 BLTP3A USP42 KCNH2 PPFIA1 TMOD3 RABEP1 PSMD2 UBFD1 BRD2 RBM6 CANX CLASP1 XRCC4 SRPK2 HEBP2 SOBP PRRC2A SLC4A3 PHC1 GPHN PCBP2 FCHO2 PRPH SYMPK MAP1A PGM2L1 STXBP5L LRP1 RNF20 SDE2 DAB2IP SNIP1 AFDN ERVFC1 COPB2 NYAP2 MAPK1 AKT3 RALGAPA1 VCL WRNIP1 SCAF1 DAP EEF1B2 CHRNA4 ANKFY1 TSC22D3 SRF TMEM184B RAB3IP GPALPP1 POMT1 SYN1 HSP90AA1 IFT54 FGD3 RALGAPB SGPP1 VGF PRKCE CCNL1 KIF5A SLC39A6 MAPT ZNRF2 PPP1R12C MXRA7 IPO5 ANAPC4 MAP7D1 ADCY6 ADD1 CDC42EP4 LMTK2 ZC2HC1A DNM3 RRBP1 HACD3 NRDC CTNND2 ABI2 DBN1 AFTPH BAG4 NPAS3 DOCK4 TAGLN3 VPS37D CORO7 SMC3 ANAPC2 SLC35H1 PPFIA3 FNDC3A FAT3 KIAA0513 LIMK1 FAM171A2 LUZP1 TOMM20 PAK3 CEP170 APOB STK11IP BAD VCPIP1 SGO2 KIF26B ATF2 EIF3J KIDINS220 CENPA LMTK3 IGF2BP1 ATXN2 ZNF618 SNCG ARL6IP4 FAT2 INPP4A PLCG1 BCL7C ATF7IP LMO2 SHANK2 CACNG4 TOR1AIP1 USP15 ANKRD13D XRN2 PRKCD PPHLN1 SPPL2A GCC1 VPS50 SV2A LIG3 NSFL1C PSIP1 MACROH2A1 HECA EI24 METTL3 HSPBP1 XKR7 TOM1L2 GSK3B NRG1 CTNNB1 CTPS1 TERF2 EPHB1 SCAMP3 NOLC1 POLD3 NOVA1 ZC3H18 MAF1 MAP6 ENO2 NMT2 BMS1 GRK6 DOCK11 DKC1 MED1 PBRM1 C9orf78 MAP2 SEC61B ATL1 WIZ FBXL20 WASF2 NEO1 PRKAR2B SAP30 SRSF11 FXYD7 MAPK8IP1 MTFR1L WDCP MYO18A MECP2 CDK12 SACS SLC25A46 ACACA DMXL2 RANBP2 SGTA SMN1 PHYHIPL EML4 INPP5F ZKSCAN1 CSNK1E CHAT DENND2A EEF1D TBCK C2CD2 SORBS3 RBM12B MAP2K2 SHOX2 SOWAHC FBXO42 BAZ1B ZMYM2 HID1 CADM2 RBM12 EPB41L4B RBL2 LIMA1 CCDC82 ZNF496 TBC1D8B CRABP1 MFF DCP1B DGKI DDX23 CADM1 PBX2 MADD CCT2 SBF2 USP31 PPP1R1A MSANTD2 FLCN CNOT12 MARCKS SP4 SPTBN2 RNPEP EIF4G1 ZNF626 CBX3 IRF2BP1 TSC22D4 NOP56 FAM234A TOMM22 BRD1 AMOTL1 ARNT ARHGAP39 PRKAB2 FAM131B AHCTF1 GRK5 LRRC45 LARP4B ZNF521 SYN3 LAMP5 KLC2 PI4K2A TPD52L2 SLC38A1 PPP4R4 CSPG5 GPRIN1 SUDS3 TAX1BP1 DCHS1 MPP2 PCYT1A SLC43A2 KCTD15 FIP1L1 CTTNBP2NL NSRP1 GDAP1 NAP1L1 BRWD3 HNRNPD SCN3B PROX1 EIF5B DYNC1I2 RAB8A MYH10 ARHGDIA DNM1 LBR GPATCH8 CACNA1B SCN9A SH3BP4 EIF4G3 REEP1 VCAN CDK13 NCOA2 COPA CLVS1 WNK3 KSR1 SF3B2 WAPL CAMSAP2 RBM25 PRP4K SH3GL1 GIGYF2 MCF2L TUBGCP3 EML1 SNX11 RAB6A CHGA SMC4 PALM3 TARBP2 TXLNA RPS6 CCM2 PLEKHA5 PIKFYVE INTS13 UPF3B SHROOM2 SFSWAP ZMYM4 RPRD2 SNAP25 PKN1 MME SH2B1 OGFR AUTS2 UBR4 PABIR1 ARID1B TUBB2B PROC SRGAP2 NRCAM ABCF1 NUMBL KPNA2 PADI6 USP5 SAP30BP EIF2B4 SSTR2 DDAH2 NIPBL LAMTOR1 EPB41L4A TMEM200A SEC31A SLC20A2 MECOM NRBP1 PGK1 PPP1R1C ACLY FAM117B RIPOR2 RETREG2 CNR1 SPTAN1 NME1 CPD RTN3 FAM114A2 PPP2R5E BABAM1 CASKIN1 ASAP1 MAP4K5 UBE2J1 GSK3A PEX14 HCN3 IGF2BP2 RABGEF1 NEFL CAMSAP1 MNX1 CHRM2 PRRC2B FBXL13 SIPA1 BMPR2 TP53BP1 CLVS2 C1orf52 ZNF462 SRSF9 TRRAP PGRMC2 TOMM70 LATS1 IRF2BP2 PCDH7 MYCBP2 NBEA AKAP6 GOLGA4 SAFB YBX1 ARFGEF1 WASF1 MAPK8IP3 CKB LRCH1 PDZD4 KIAA1143 AP1S1 ZNF644 AKT1 EMD TH MORC2 CNOT2 SGIP1 RUFY3 LGALSL SNX30 RBSN CCNYL1 GPSM1 MPRIP KCTD12 ATG4B PML LRCH2 GAP43 PRPSAP2 USP14 SMG9 YWHAE CSNK2B ADCY9 PGM1 SMCR8 KIAA1549 PAM CSTF3 ARMH4 NPM1 HECW1 LEMD2 TERF2IP LRRC47 G3BP1 TBC1D24 CTR9 PTMS TLE3 ZNF652 TFG REEP4 RPS3 SERBP1 ASCC2 MTCL3 DACT3 LSM14B ANKS1A CRMP1 LCOR PDLIM4 VPS4B DLGAP4 USP47 KIF1A EIF5 HCFC1 KIF1B POU2F2 HOXA4 PHF14 TRIM24 PYGO2 CSTF2 GRIPAP1 PGM3 VIM MIEF1 H1-10 CHD7 OSBPL8 YTHDC1 MYO9B NUP205 NAIP ABL2 RTN1 PIP5K1C SNX1 DDX51 RAPGEF1 PRPF3 DPM1 OSBP MINDY1 FOXK1 NKAPL FLNC SON UBL7 PRPF31 GNG3 NUP98 LARP7 EDC4 DSTN DBNL SLC1A3 PPP1R12A INPP5E NDRG2 SCRIB CRIP2 SLC23A2 PTPN12 CDK9 AKAP5 HECTD4 EXOSC9 LZTS1 PGAM1 ACIN1 EPPK1 COL6A5 RAPH1 SSBP2 PGRMC1 RFTN1 SMARCC1 CDC23 IWS1 GTPBP1 PCIF1 PRPF38B HERC1 SRSF4 AJM1 EXOC1 RBM15B RUNDC3A UBR5 CHGB NMD3 CHD8 MAST2 ILF3 TBC1D13 ATP8A2 ARID1A NDUFAF4 EIF4G2 AGFG1 RBM26 PHACTR4 RAD51AP2 SH3PXD2B SZRD1 TP53I11 LEMD3 SCAF8 EMSY TJAP1 CLINT1 ERC1 SIK3 FAM234B PPP1R7 GREM2 OGA VDAC2 NPDC1 ULK1 NCKAP5L NCOA5 GLCCI1 HNRNPL ADSL HEATR5B PTK2 KIF5C SEMA6A TTC28 MAP1B CIRSR SRSF12 DCLK1 SIN3A PCBP4 KLC1 HIRIP3 HLTF ADGRL2 AP3B2 ZDHHC5 MAP1S APBA1 ECT2 HTATSF1 ZNF608 TRA2A SH2D3C BCL11A UBE2O LIPE STMN3 CNP GPATCH2L ATXN2L TCEA1 PPP1R35 PHF2 NAA15 SLC16A1 EPS15 SMG8 MFAP1 MARK1 TPI1 HIC2 MRGBP EIF3G TBC1D9B DCX TMEM132A CPSF7 CAMKK2 SMAP2 SNRNP200 RPS3A EIF2B5 SLC4A4 RPH3A CHD9 NLGN2 SHISA6 GRIP1 DLG5 KMT2A PLPPR1 NAA10 MAP3K13 DEK KBTBD11 PATL1 APC2 PTPRA EPHB2 GPS1 CAP1 KL SRRM3 PTPRN2 EPB41L3 ZKSCAN8 BCLAF1 BCR MAP3K12 ZNF660 TMEM132E MYT1L TMEM201 ASTN1 KTN1 TBC1D10B HECW2 WAC TRIM3 CHAMP1 MTMR9 SRSF10 TOP2A FAM187A NOL4L TRA2B SIPA1L2 C2CD2L PRKAR2A AMPH TRIM46 TMCC1 IPO7 PAXBP1 UBE3B WNK2 SSH2 LUC7L2 RBM14 KIF21A PDS5A ADGRL1 GTF3C2 PRICKLE2 ROCK2 TMSB10 SNPH SYNRG ROBO2 PRPF6 ASF1B LBH PUS1 SRGAP3 BACH2 EVL ZC3H7B TPPP PKM AKAP12 DNAJC6 AGAP1 BLTP3B FCHSD2 CDKN1B PRKRA MPP3 TBC1D4 GTF2F1 UBR1 PEA15 DMTN GPM6A RAB12 SRRM4 PPP1R18 GRB10 EPHA7 DISP2 NAV1 FUBP1 RAPGEF2 AP3D1 CRACD MAPRE3 RELCH DACH1 DNAH12 PHF12 RTN4 UBE4B CEP170B MTDH PI4KA GNL1 PJA2 RAB11A DDX46 NASP PCLAF RNF113A ZNF423 SLC39A10 FXR2 PPFIA2 SF3B1 GAPVD1 GARRE1 ANKIB1 CBARP JPT1 PPIL4 HLCS EIF4ENIF1 SPAST PRPF40B FAM53C EPB41L1 CHD4 KIF5B BASP1 MARK3 SYT17 CPEB2 RGS3 GOLGA3 ZNF638 MGRN1 XPR1 PODXL2 HDGFL2 STRN4 DIDO1 FRY PSD3 TTBK2 PAN2 ANKRD17 VPS8 NOS1AP NIN GTF3C1 COG1 SPIN1 EIF4EBP1 PPP1R3E CHL1 FARP1 KRIT1 GATAD2A PABIR2 HNRNPC RALY ASAP2 DHX57 TUBB8 DNAJB2 OSBPL11 CEP43 TTBK1 MAP4 ZSCAN18 TMX4 YEATS2 PPP6R3 RAB11FIP2 PDZD8 EPB41L2 PXN LARS1 PFKM HSPA4 EVI5L PPA2 MARK4 ERC2 ANK2 APC TAPT1 PFDN4 EPN1 PSD EIF4EBP2 CDC5L FOXJ3 VAMP4 MTMR1 SNAPIN ZFYVE19 UBE2J2 SIRT1 MIOS SRSF1 ANKRD54 CEP97 SH2B2 SMG1 TMPO TGFBRAP1 VPS26B PTPN2 TUT4 COG3 ZSCAN29 DNAJC12 PCDH9 POLR1C BRD3 AK9 FNBP4 RICTOR MAPK3 C1orf21 ARRB1 CHMP7 FAM169A ZNF316 MTMR3 LIMCH1 CDC42BPB EHBP1 STIM2 SCFD1 MAP7D2 CADM4 CWC22 ZC3H14 HGSNAT MON1A PTMA RIC8A AFF4 WDR43 NEK5 RER1 USP24 CPEB4 WWC3 NONO PFKFB2 GATAD2B RBM15 FAM219A SSBP3 CIAPIN1 SOS1 CCDC6 FGF13 ZYX CENPF PLPPR3 STK10 REM2 SHTN1 PPIP5K2 PANK1 SNX29 EEF1AKMT1 DNAJC17 RPRD1B FTH1 TTC1 LYSMD1 ARHGAP35 CTNND1 ABI1 MVB12A MTSS2 BLTP1 PUM2 ADAM22 MAST1 AZI2 AP2A1 CARD14 BOD1L1 BANP SNW1 JUN SLC6A8 RPLP2 NAP1L4 NEDD4L EIF4B XPO4 MICAL1 FAM171A1 ARHGAP5 PCBP1 VPS51 ANAPC1 AP4E1 ANP32B CFL1 THOC1 ZNF711 STAU2 PHC3 CUEDC2 AMER2 EBAG9 TACC2 MEX3A PTPN1 SRC FNIP2 TBC1D15 FTSJ3 FSD1L DPYSL2 EPRS1 CDR2L SHANK1 ADCY2 LRRFIP1 SLTM SND1 CMTR1 ZNF358 EPS15L1 SMARCAD1 UFD1 NECTIN1 MN1 ZRANB2 CIC NEBL WDR47 ZNF687 ARHGEF12 BLOC1S3 HOXB6 ATAD5 SUGP2 NXPE4 MRTFA NACA FAM76B MAP4K4 SPG11 EXOC2 NCOR2 MARK2 TCP1 YTHDF3 GRM5 CCDC177 RAB10 DMAP1 MEPCE ARHGEF2 TRPT1 STIP1 IRGQ CRTC3 TRIO ADGRB3 CSNK1D SET BBX UNK IGF2R PURB ARHGAP32 SNX2 RIMS2 ARFGAP2 ZNF629 MACF1 FKBP15 RBMX2 SRRM1 CASP3 CDK14 BCL9 LEO1 NCAM1 SMPD3 PADI2 GTF3C4 RNF214 DCTN1 MLF2 NUP153 IQSEC1 RFC1 PELP1 TMSB4X HNRNPU KHDRBS1 KCND2 AHCYL2 LARP6 SRRT ELAVL2 KLC4 TAB3 NUP88 SLC4A7 RERE WDFY3 TG CRAMP1 ATP10A TOX4 FOXC1 CD276 SLC1A2 NMT1 TMEM163 HMGA1 WDR11 RBM33 TP53BP2 AP3B1 KAZN PLPP6 SKIC2 AFAP1 PBDC1 ETV6 KIAA1549L RIMS3 FEZ1 ACKR3 NAGK PHIP HNRNPA2B1 FMNL2 ZFHX4 C1orf35 NRBP2 ARGLU1 NAB2 ADD2 MAPK1IP1L PDS5B RAB3GAP2 HNRNPA1 NES HDAC2 CHRND SLC1A1 BCL9L G2E3 LRFN4 SPEN BRD9 THUMPD1 FAM193A TSC2 SH3BP5L FYTTD1 NUFIP2 RBM39 SVIL IL15RA ATAT1 TOP2B U2AF2 PIP4K2B CBX1 GBF1 CLN6 ZFP91 PSMF1 DENR SMAD2 KIAA0930 DPYSL3 ARHGAP23 RPN2 BRSK1 STX7 NSD1 RSRC2 DPF2 ESYT2 GPR162 HCN4 ARHGEF7 AGAP3 AAK1 ARHGAP21 CUL7 PCM1 PABPN1 NAV3 DPYSL4 LRP2 MTMR6 CEND1 FAF1 SRSF6 PLS1 RUSC1 TNIK SPAG9 SRSF7 TBX2 KDM5A NF1 STRIP1 H1-2 CAP2 DHCR7 C2CD4C AIMP2 RAD54L2 PPP2R5B STMN2 HMGCS1 GOLGA8R CCP110 SRCIN1 PLEC UBA1 YWHAG DYNC1LI1 MIA2 PSEN2 ELAVL1 SMARCA5 CFL2 MYO9A MAP3K7 LSM14A ATRX PPP1R9B PRCC MAPRE2 RYR3 ILKAP WDR44 TCF20 BSN C2CD5 SNRNP70 ANKLE2 PCDH1 MCM2 ZNF532 OTUD7A NELFB SPHK2 SEC16A SGPL1 PAXX DNPH1 HNRNPK ICE1 RBM8A SYNE2 TMEM63C TRIM67 DNM1L CRTC1 BAIAP2 AKT1S1 ATN1 PCLO UPF1 SLU7 DVL3 DOCK7 RAPGEF6 SMARCA4 INA BIN1 PHRF1 SYT1 PRKCI ATP2B1 ABCC1 MTCL2 SLC4A8 CCDC88A SRSF2 PCDH17 ANO8 DPYSL5 BCL10 PIMREG F2RL1 RALGPS2 DDHD1 TRAPPC10 SNX14 RALBP1 CSDC2 PAK1 EPB41 RBBP6 CAMSAP3 SLC8A1 SHD CLASP2 CCNY SH3KBP1 TRAPPC8 HMGN3 GIT1 CHD3 CIRBP DYRK4 HSPA12A MLLT11 UNC13B EIF2S2 SENP3 CLIP1 STUB1 CACNB1 REPS1 CDK16 SORBS1 NDEL1 RAI1 SOX15 SLC16A2 TTLL12 TRAFD1 EIF3B ABLIM1 AHNAK2 HOMER3 LRRFIP2 USP39 TRIM36 RCC1 SUPT5H GPATCH1 RABL6 MDC1 ENSA ZNF318 APIP PWWP2A ZFHX3 MYEF2 BAZ2A GUK1 BNIP3L CCNK RBM44 FLII PTPRZ1 NUMA1 FNBP1L MAP3K10 RBM10 GNG2 SCG2 PEBP1 UFL1 GNB1 TBC1D5 VPS35 SH3PXD2A PIANP API5 TTYH3 MTX3 DHX29 RPS6KC1 MID1 BLTP2 TRAPPC9 DENND1A STT3B MSI1 RAVER1 DDX24 DNMT3A JAKMIP2 PTBP2 PTPN23 CCHCR1 WDR26 C12orf43 PI4KB POGZ CACNA1H L1CAM GIGYF1 SPTBN1 KCNB2 DDX54 UBXN7 SSB GFPT1 WDR20 ACSS2 NOP58 ZMYND8 ZC3H13 CDC42EP3 PACS1 MAPK6 SUMO1 NUCKS1 SH3RF1 ELAVL4 SNAP91 PRPF40A TOM1 CDH10 PRKAB1 CCDC120 RGS12 TGOLN2 RABGAP1 H1-3 FNTA NACAD BCL2L13 CELSR3 TAF12 DHX16 PPTC7 TCOF1 KHSRP PITPNC1

Column: mmc4.xlsx-Decreased_with_kenpaullone-Gene_names; mmc4.xlsx-Decreased_with_kenpaullone-Gene_names_1
Caption: cytoskeleton organization was significantly enriched, with a p value of about 1.5 × 10−6 (**Table S5**)  Table S5. Phosphoproteomics Results for CDK Inhibitors, Related to Figure 6
Genes (39): JUN MAP7D1 PEBP1 SVIL EIF3J KIAA0930 CLASP1 SENP3 SDE2 PALM CAMSAP2 TP53BP1 LEO1 RPTOR CTNND2 JAKMIP2 SRSF2 USP24 CCDC6 MAP4K4 AMER2 MAP1B MICALL1 ACSS2 CELSR3 PHC3 ATP2B1 MAP1A RRBP1 MAP2 DPYSL2 AFDN CTNND1 LARP1 C2CD2L MAPT PTPRZ1 FOXK1 PAK4
